Source: Rummagene, which extracts columns of genes from supplementary tables. Genes are given as human symbols even where the study used another organism, and not in the table's order.

Genes (86): PARVB DPP4 CD59 VN1R5 PAK2 ASPM ILK PTK2 COG3 CALR SVIL AP2A2 STAT3 MYO6 EGFR PTPRA EPHB2 ALCAM LAMB1 MCAM TAB2 DNM2 L1CAM FLNA ARF4 AP2M1 ESYT1 ROCK2 EXOC4 UBR4 NELFE HMOX2 ABCG2 AGRN ATP6V0A1 PLEC SYNE2 RACK1 CD151 FAS RHOA LRP1 HIP1R UTP20 C1orf116 CDK5 ECE1 GNAI2 ESYT2 RTN3 CD44 TGM2 FLOT1 RAB21 MAGT1 TLN1 NSF TFRC IGF2R MAP1B SPTBN1 DSG2 MTDH KRT8 LAMP1 EPHA2 AAK1 RAB10 CSPG4 MRC2 ADAM9 PALLD NRP1 MYH9 VASP EPCAM STIM1 ARF1 CDCP1 VPS4A ICAM1 FLNB CD9 LIN7C LAMC1 SLC44A2
Column: SC-012-D1SC00814E-s001.xlsx-Combined-Protein2_GeneName

Paper: PMC8246274
